Paper: PMC7610680
Source: Rummagene, which extracts columns of genes from supplementary tables. Genes are given as human symbols even where the study used another organism, and not in the table's order.

Column: EMS118565-supplement-Suppl__Table_4.xls-Oncodrivefml_results-Suppl_Table_4_Oncodrive_FML_analysis_results_on_the_mutations_identified_in_discovery_cohort; EMS118565-supplement-Suppl__Table_4.xls-Oncodrivefml_results-Unnamed_11
Caption: genes showing significant positive selection after multi-test correction, just below TP53 (Figure 1b and **Suppl. Table 4**)
Genes (110): SMARCE1, NFRKB, PDGFRA, EP400, PIK3CA, BRD8, ARID2, JARID2, LMNB2, CHD8, CHD7, RAD54L2, KDM5A, TOP2A, NCOA2, CHD5, BAP1, NSD2, SIN3A, TP53, CBX2, SMARCD1, TOP2B, TTF2, APC, ING3, RB1, PCGF1, ASXL1, JMJD1C, PHC3, KIT, ERCC6, RING1, DPF2, KMT2D, SRRM2, RNF2, HDAC9, NUMA1, LMNA, ACTB, HLTF, SMARCA1, TAF1, RTF1, MTA3, DDX3X, ACTL6B, MECOM, EZH2, NCOA3, MBD3, KDM3B, ATRX, FBXW7, SETDB1, PTEN, L3MBTL1, SMARCB1, BAZ1B, CHD6, CHD3, PDE4DIP, PRDM9, MSH6, RSF1, KRAS, INO80, ZNF521, BPTF, SRCAP, SUZ12, WIPF2, CBX8, PTCH1, SETD2, NF1, TET2, PHF1, SMARCA4, BAZ1A, IKZF1, ATM, SMARCC2, CTCF, MBD2, ATF7IP, BRPF1, BRAF, EP300, CHD4, SSX1, CHD2, MBD1, CHD1, RBBP5, SMAD4, TRRAP, SET, DOT1L, CREBBP, KMT2C, ARID1A, NF2, TNFRSF14, CTCFL, PRDM1, EGFR, ACTR8

Column: EMS118565-supplement-Suppl__Table_2.xlsx-Chromatin-Suppl_Table_2_List_of_genes_which_coding_region_was_included_in_the_original_screening
Caption: of known cancer genes as well as members of the main chromatin remodeling complexes (**Suppl. Table 2**)
Genes (224): H2BC21, ING3, BAZ1A, NSD1, KDM7A, EZH1, MSH6, BICRA, SRRM2, SSX1, TNFRSF14, PRDM9, MTF2, ACTR5, CHD4, PIK3CA, SRCAP, RBM14, BRD9, BAZ1B, CHD8, IKZF1, HELLS, RBBP4, TAF1, MBD2, INO80D, LMNB1, ASH1L, RUVBL2, SMARCB1, ERCC6, MBD3, INO80, PRDM1, ZMPSTE24, YY1, BANF1, PRDM16, APC, PDGFRA, TET2, RTF1, MEN1, SMARCD1, CBX2, PHF19, TTF2, SMAD4, MORF4L2, CHD6, YEATS4, SFPQ, BCL7C, CBX8, AXIN1, TNFAIP3, FGFR3, PCGF1, HNF1A, ARID1A, SMARCA2, CHD2, NSD3, DPF2, WIPF2, ARID1B, H1-0, PHC3, KDM6A, CTNNB1, CHD3, DDX17, SUPT16H, RAD54L2, KRAS, HLTF, BCL11A, KDM5C, INO80C, PAX5, ARID4A, ASH2L, PHC1, DOT1L, NF2, DDX5, BAZ2A, BCL11B, SMARCA5, CHD5, SETD2, RBBP7, NSD2, BRD7, BAP1, RAD54B, MBD1, ACTL6A, KDM3B, RBBP5, BRAF, ATF7IP, CTCFL, VHL, CTCF, MRGBP, DAXX, JARID2, PTEN, EP400, UCHL5, ACTL6B, BRD4, RSF1, CHAF1A, NCOA3, CDK2AP1, KMT5B, SUZ12, PCGF2, BPTF, SIN3A, SOCS1, VDR, CXXC1, MORF4L1, BAG6, MECOM, VPS72, SMARCA4, SETDB1, BRD8, DNMT1, SMARCD3, SMARCE1, BRPF1, EED, PDE4DIP, CBX4, SMARCAL1, EPC1, LMNB2, SMARCC1, SMARCC2, TBL1XR1, JMJD1C, GATAD2B, MYBBP1A, WDR82, CHD1, MTA1, FOXL2, H3-3A, ASXL1, NUMA1, RUVBL1, ATRX, CREBBP, DNMT3A, SCYL1, MYC, PHC2, SET, GATAD2A, BCL7A, MTA3, NFRKB, SMARCA1, AEBP2, CDH1, SMARCD2, TOP2A, MED12, L3MBTL1, NCOR1, TOP2B, KMT2C, SETD1A, INO80E, NONO, ATM, ARID2, PTCH1, DDX3X, CBX6, RB1, EP300, MTA2, BATF, FBXW7, LMNA, WDR5, KIT, DMAP1, NCOA2, KDM5A, EZH2, INO80B, HCFC1, RING1, NCOA1, DPF3, EGFR, CHD7, MCRS1, NF1, ZNHIT1, TFPT, HDAC9, SETD5, POLE3, ACTB, NRAS, SCAI, TP53, PBRM1, TRRAP, EPC2, RNF2, PHF1, H1-1, HRAS, ZNF521

Column: EMS118565-supplement-Suppl__Table_3.xlsx-Original_screenig-Suppl_Table_3a_Complete_list_of_mutations_found_in_the_original_screen
Caption: 3 classified as lung adenocarcinoma and 2 as small cell carcinoma (Figure 1a and **Suppl. Table 3**)
Genes (124): CTCF, APC, CHD6, SETDB1, BAP1, NCOA2, SUZ12, FBXW7, ZNF423, CREBBP, EP400, H2BC12, SRRM2, PHF1, EGFR, SMARCA4, TNFRSF14, RBBP5, MT-ND2, WIPF2, RB1, BPTF, ERCC6, KMT2C, SETD2, SMARCC2, MBD3, BRPF1, MT-ND5, ARID1A, MT-ND4, ATRX, PDE4DIP, DOT1L, SSX5, RTF1, CHD2, PRDM9, CBX2, NF2, HDAC9, SET, PRDM1, TAF1L, ING3, MT-CO2, NSD2, EZH2, LMNA, HLTF, SMARCA1, MTA3, PTCH1, PHC3, TOP2A, MECOM, PCGF1, BRD8, SMARCB1, SSX1, SIN3A, CTCFL, TRRAP, CHD4, BAZ1A, RNF2, DDX3X, ASXL1, INO80, TP53, KDM5A, SMARCE1, TAF1, JMJD1C, EP300, BRAF, TOP2B, MT-ATP6, JARID2, KIT, KDM3B, KMT2D, MBD1, ACTR8, CHD3, IKZF1, DPF2, PTEN, MSH6, CBX8, MT-CYB, NCOA3, PDGFRA, KRAS, BAZ1B, CHD8, ACTB, ZNF875, NF1, TET2, SMAD4, ARID2, ATM, L3MBTL1, CHD5, RSF1, CHD7, CHD1, SMARCD1, ACTL6B, RING1, SRCAP, NUMA1, TTF2, LMNB2, ZNF521, H2BC14, NFRKB, PIK3CA, ATF7IP, POTEE, ZNF343, MBD2, RAD54L2
